Paper: PMC5467017
Gene lists read by software from the paper's tables and supplementary files (Rummagene). Names were converted to human gene symbols, whatever the organism studied; row order is not kept.

Column: onc2016450x1.docx-4-Transcript_Target
Caption: Click here for additional data file
Genes (6): AXIN2 MFN1 MFN2 OPA1 UBC YWHAZ
